Gene lists read by software from the paper's tables and supplementary files (Rummagene). Names were converted to human gene symbols, whatever the organism studied; row order is not kept.

Genes (24): PLD3, SCIMP, BIN1, ADAM10, SORL1, IL34, CD2AP, APH1B, SHARPIN, PTK2B, PLCG2, ABI3, UNC5C, FERMT2, APOE, ABCA7, HS3ST1, ACE2, CR1, MINK1, ECHDC3, SLC2A4, PRKD3, TREM2
Column: v1.xml-Table_1-AD-relatedrisk_factor

Paper: PMC13148177
